Source: Rummagene, which extracts columns of genes from supplementary tables. Genes are given as human symbols even where the study used another organism, and not in the table's order.

Genes (241): CXCL16 ADGRG1 MICB JAML AQP1 ICAM4 ICAM1 NECTIN4 CLDN12 TMEM204 CLMP CCR4 CEACAM1 CXCL8 NCAM1 ICAM2 LRP2 EPHA2 MPO CDH2 KLRD1 HAVCR1 CLDN3 CXADR PECAM1 ITGB7 TENM1 ITGA2 CEACAM4 IL1RAPL1 ITGAM NTRK3 MUC4 CD1C CR1 CSPG4 NLGN1 TICAM2 ICOS ITGA5 CDH5 LAG3 MUC16 CD68 CLDN10 CLDN8 SLC5A2 PCDHA1 SIRPA IL6 NECTIN3 NT5E ITGB6 HLA-DRA LAMP2 ITGA11 CXCR2 CLDN19 IL2RA FCGR1A ITGA9 KIT ICAM3 SIGLEC10 SIGLEC5 TPBG DSC2 SLC12A1 NES CLDN4 CEACAM7 MADCAM1 NECTIN2 LAMP1 CDHR5 SLC5A12 AXL PLAU CAV1 ADIPOQ CEACAM5 THY1 APOE JAM2 ITGAX VEGFA THBD CD80 ITGAV LGALS9 HAVCR2 ACE2 ESAM MUC1 XCR1 ENG TENM4 EMCN CD33 CADM4 GPA33 C9 CEACAM6 ITGA2B NCR1 CEACAM3 CD9 DSG3 PDPN MMP9 LYN LGR5 CDH1 ANPEP AQP2 CEACAM8 CD14 CD28 ALDH1A1 PCDHGC3 CD40 L1CAM SIGLEC9 CLEC4C PCDH1 ITGA1 SIGLEC14 SDC1 CLDN6 CD4 DSG2 PCDH8 TIMP2 CLDN11 TMEM119 ITGA8 DSC1 IL7R CDH17 RETN CR2 CD86 SIGLEC6 AMIGO2 DSCAML1 CD19 CADM3 CSF3R CD24 PCDH17 CD8A CTLA4 CD163 CLEC5A SIGLEC1 SLC12A3 NFASC CD81 PDCD1 ITGB2 ITGB3 ITGA6 BOC IGF2 CD151 DSCAM ITGB1 ADAM10 CLSTN1 CDH12 EPCAM ULBP1 EFNB2 DPP4 ULBP2 BCAM GSN NGFR CCR2 ULBP3 CD5 PLXNB1 FAS EGFR AMIGO1 FOLH1 PLAUR ANXA1 TENM2 CD36 SLC34A1 VCAM1 CLDN1 CD3E IL2RB FN1 ITGAL TACSTD2 MRC1 MUC19 MICA CD44 PTPRC CUBN CD22 CDH6 NECTIN1 CDH4 CD274 IL3RA ILK TNFRSF9 CLDN17 CPM SIGLEC11 AIF1 MCAM ITGB4 PROM1 ITGA4 CDH11 CD63 CXCR4 ALCAM HEPACAM CD27 NPHS1 DSC3 GPC1 ABCG2 ITGB5 CDH3 CDH13 F11R DSG4 ITGB8 PCDH19 SIGLEC7 CLEC9A CD38 CCR6
Column: JEV2-15-e70404-s003.docx-0-gene_name

Genes (13): CD14 NCAM1 NPHS1 AQP2 ITGA8 KIT CLDN1 CD40 FN1 ANPEP SLC12A1 SLC12A3 PROM1
Column: JEV2-15-e70404-s003.docx-1-Marker

Paper: PMC13739760
